Paper: PMC11829392 (part 3 of 4)
Gene lists read by software from the paper's tables and supplementary files (Rummagene). Names were converted to human gene symbols, whatever the organism studied; row order is not kept.

Column: 12943_2025_2226_MOESM3_ESM.xlsx-DE_Liver_LP_BL-gene
Genes (2358): A1BG, AAMDC, AARS1, ABAT, ABCA3, ABCF1, ABHD11, ABHD17C, ABHD2, ABI2, ABLIM1, ABRACL, ACADVL, ACAP3, ACAT2, ACBD3, ACER3, ACKR3, ACO2, ACOT7, ACSL3, ACTB, ACTL6A, ACTN4, ACTR10, ACTR2, ACTR3, ACYP2, ADAM15, ADAM9, ADAR, ADCY1, ADIPOR1, ADISSP, ADK, ADPRS, ADRM1, AFDN, AFF3, AFF4, AFTPH, AGAP3, AGL, AGPAT2, AGPAT5, AGR2, AHCY, AHI1, AHSA1, AIG1, AK1, AK2, AKR1A1, AKR7A2, AKT1, ALDH1A1, ALDH7A1, ALG3, ALG5, ALG8, ALKBH7, AMD1, ANAPC11, ANAPC13, ANG, ANK3, ANKRD11, ANKRD12, ANKRD36C, ANOS1, ANP32A, ANP32B, ANP32E, ANPEP, ANXA1, ANXA11, ANXA2, ANXA4, ANXA5, ANXA6, ANXA7, ANXA9, AP1M2, AP1S1, AP2M1, AP2S1, APBB2, APEX1, APH1B, API5, APMAP, APOA1, APOC1, APOE, APOL6, APRT, AQP3, AR, AREG, ARF1, ARF5, ARF6, ARFGAP2, ARFGEF1, ARGLU1, ARHGAP18, ARHGAP5, ARID4B, ARL16, ARL2, ARL4A, ARL6IP1, ARL6IP5, ARLN, ARMC10, ARMCX1, ARMCX2, ARMCX3, ARMCX6, ARPC1A, ARPC4, ARPC5L, ARRDC1, ARV1, ASAH1, ASF1B, ASGR1, ASH1L, ASH2L, ASNS, ASPM, ASRGL1, ATAD2, ATAD3A, ATAD3B, ATF3, ATF4, ATF5, ATG101, ATG12, ATG3, ATOSA, ATOX1, ATP1B1, ATP1B3, ATP2B1, ATP5F1B, ATP5F1C, ATP5F1E, ATP5MC1, ATP5MC2, ATP5MC3, ATP5MF, ATP5MG, ATP5MJ, ATP5PD, ATP5PF, ATP5PO, ATP6AP1, ATP6AP2, ATP6V0B, ATP6V0C, ATP6V0D1, ATP6V0E1, ATP6V1E1, ATP6V1G1, ATP8B1, ATRAID, ATXN10, AUH, AURKAIP1, AUTS2, AZGP1, B2M, B3GALT6, B3GAT3, B4GALT1, B4GALT2, BABAM1, BACE2, BAD, BAG1, BAG4, BAMBI, BASP1, BAX, BAZ1A, BAZ2B, BBC3, BBX, BCAP31, BCAR3, BCAT2, BCCIP, BCL10, BCLAF1, BDP1, BEX2, BEX3, BEX4, BEX5, BHLHE40, BIK, BIRC6, BLOC1S1, BLOC1S2, BLOC1S4, BLVRA, BLVRB, BMI1, BNIP3L, BOD1L1, BOP1, BPTF, BRD8, BRF2, BRIX1, BRK1, BRMS1, BROX, BRWD1, BSG, BTBD10, BTBD6, BTF3L4, BTG2, BUB3, BUD23, BUD31, BYSL, BZW2, C11orf58, C12orf75, C14orf119, C15orf61, C18orf32, C1QBP, C1orf21, C1orf56, C5orf24, C9orf40, C9orf78, CA12, CA2, CA5B, CACUL1, CALCOCO2, CALM1, CALM2, CALR, CALU, CAMK2N1, CAMKK2, CAMLG, CANX, CAP1, CAPG, CAPN1, CAPNS1, CAPS, CAPZB, CARHSP1, CARS2, CASD1, CASP4, CAST, CAT, CBR1, CBR3, CBX1, CBX3, CBY1, CCDC124, CCDC14, CCDC170, CCDC34, CCDC43, CCDC47, CCDC57, CCDC6, CCDC74A, CCDC85B, CCDC92, CCL28, CCL4, CCL5, CCNB1, CCNB1IP1, CCNB2, CCND1, CCNG1, CCNG2, CCNL1, CCNQ, CCNY, CCS, CCT2, CCT3, CCT4, CCT5, CCT6A, CCT7, CD151, CD2, CD24, CD2BP2, CD320, CD3D, CD44, CD46, CD47, CD52, CD55, CD63, CD74, CD81, CD82, CD9, CDC123, CDC20, CDC37, CDC42, CDC42BPA, CDC42EP1, CDC42EP3, CDC42SE1, CDCA5, CDK1, CDK12, CDK4, CDK5RAP3, CDK6, CDKN2D, CDKN3, CDT1, CDV3, CEBPB, CEBPD, CEBPZ, CENPF, CENPM, CENPN, CENPW, CEP15, CEP55, CEP63, CEP78, CEP95, CERS2, CERS6, CFAP36, CFAP70, CFAP97, CFB, CFD, CFL1, CFLAR, CHAC2, CHCHD10, CHCHD2, CHCHD3, CHD3, CHMP1A, CHMP2A, CHMP5, CHP1, CHPT1, CIAPIN1, CIB1, CISD1, CISD3, CITED4, CKB, CKS2, CLDN3, CLDN4, CLDND1, CLIC1, CLIC4, CLINT1, CLN3, CLNS1A, CLPP, CLPTM1, CLPTM1L, CLSPN, CLSTN1, CLTC, CLU, CMPK1, CMSS1, CMTM8, CMYA5, CNBP, CNDP2, CNIH1, CNIH2, CNIH4, CNKSR3, CNN3, COA3, COA4, COG2, COG4, COIL, COLGALT1, COMMD1, COMMD10, COMMD7, COMMD9, COMT, COMTD1, COPB1, COPE, COPRS, COPS9, CORO1B, COX11, COX14, COX16, COX17, COX4I1, COX5A, COX5B, COX6A1, COX6B1, COX6C, COX7A2L, COX7B, COX7C, COXFA4, CP, CPE, CPEB4, CPLX1, CPPED1, CPTP, CRABP2, CRACR2B, CRELD2, CRIP1, CRIP2, CRYL1, CSAD, CSDE1, CSNK1A1, CSNK1E, CSNK1G2, CSNK1G3, CSNK2B, CSRP1, CST3, CSTA, CSTB, CSTF2, CTBP1, CTBP2, CTNNAL1, CTNNB1, CTR9, CTSA, CTSC, CTSD, CTSF, CTSH, CTSZ, CTTN, CUL3, CWC15, CXCL8, CXCR4, CXXC5, CYB561A3, CYB5A, CYB5R3, CYC1, CYCS, CYP51A1, DAP, DAP3, DAPK3, DAXX, DAZAP1, DBF4, DBI, DCAF13, DCAF7, DCAF8, DCPH1, DCTN2, DCTN6, DCXR, DDHD2, DDIT3, DDOST, DDRGK1, DDT, DDX21, DDX42, DDX46, DDX49, DDX5, DDX54, DDX56, DEGS2, DENR, DERL1, DESI1, DGCR6L, DGUOK, DHCR24, DHCR7, DHRS7, DHX15, DHX29, DHX36, DKC1, DLD, DLG1, DLGAP5, DMAC1, DMKN, DMXL2, DNAAF2, DNAJA2, DNAJB11, DNAJB14, DNAJC1, DNAJC12, DNAJC2, DNAJC21, DNAJC3, DNAL4, DNASE2, DNPH1, DNTTIP2, DOC2A, DPCD, DPM2, DPP7, DR1, DRG1, DSC2, DSCC1, DSG2, DSP, DST, DSTN, DTNA, DUS1L, DUSP1, DUSP23, DUSP4, DUSP5, DUSP6, DUT, DVL1, DYNC1H1, DYNC1LI1, DYNC1LI2, DYNC2I2, DYNLL2, DYNLRB1, DYNLT1, EBNA1BP2, EBP, ECH1, ECHDC2, ECHS1, ECI1, ECI2, ECSIT, ECT2, EEF1A1, EEF1AKMT4, EEF1D, EEF1G, EEF2, EFCAB14, EFHD1, EFHD2, EFNA1, EFNA4, EFNB2, EID1, EIF1, EIF1AX, EIF1B, EIF2AK2, EIF2B5, EIF2S1, EIF2S2, EIF3A, EIF3B, EIF3D, EIF3G, EIF3H, EIF3I, EIF3J, EIF3L, EIF3M, EIF4A2, EIF4B, EIF4EBP1, EIF4G1, EIF4G2, EIF4G3, EIF5B, EIF6, ELF2, ELOB, ELOC, ELOVL1, ELP2, ELP4, ELP5, EMC10, EMC4, EMC6, EMC8, EMSY, ENO1, ENOSF1, ENPP4, ENPP5, ENSA, ENTPD6, EPB41L5, EPHX1, EPHX2, EPN1, EPN2, EPRS1, EPS8, ERBIN, ERG28, ERI3, ERLIN2, ERO1A, ERP29, ERP44, ESCO1, ESR1, ETFA, ETFB, ETHE1, ETNK2, EVA1B, EVL, EWSR1, EXOC6, EXOC7, EXOSC5, EZR, FABP5, FADD, FAF1, FAF2, FAH, FAM162A, FAM174A, FAM241A, FAM32A, FAM89B, FANCF, FAR2, FARSA, FASN, FASTKD4, FAXDC2, FBL, FBLIM1, FBRSL1, FBXL4, FBXO2, FBXO32, FBXW11, FBXW5, FDFT1, FDPS, FEN1, FGFR1, FHL2, FIBP, FIS1, FJX1, FKBP11, FKBP1A, FKBP2, FKBP5, FMN1, FNBP4, FNDC10, FNIP1, FNTA, FOS, FRAT2, FRS2, FTH1, FTL, FUCA2, FUOM, FUS, FXR1, FXYD1, FXYD5, FZD1, G3BP1, G6PD, GAB2, GABARAP, GADD45B, GALE, GALK1, GALNT1, GAMT, GAPDH, GATM, GBP1, GBP2, GCC2, GCHFR, GCLM, GCSH, GDE1, GDI2, GDPD3, GFER, GFPT1, GGA1, GGCT, GGNBP2, GGPS1, GHITM, GINS2, GIPC1, GLCCI1, GLCE, GLRX3, GLTP, GLUD1, GLUL, GMDS, GMNN, GNA11, GNAI3, GNAQ, GNAS, GNB2, GNB5, GNG10, GNG12, GNL2, GNLY, GNMT, GNPNAT1, GOLGA4, GOLGA7, GOLGB1, GOLM1, GOSR1, GOT1, GOT2, GPAA1, GPATCH11, GPATCH2, GPATCH8, GPBP1, GPI, GPR160, GPS2, GPT2, GRHPR, GRWD1, GSDMD, GSK3A, GSN, GSR, GSTM3, GSTP1, GTF2E2, GTF3C6, GTPBP4, GTPBP6, GUK1, GUSB, GVQW3, GYG1, GYPC, GZMA, H1-2, H1-5, H2AC25, H2AC6, H2AJ, H2AX, H2AZ1, H3-3A, H3-3B, H4C3, HADHA, HAGH, HAGHL, HAX1, HBS1L, HCFC1R1, HCST, HDAC1, HDAC2, HDGF, HDHD5, HDIP1, HDLBP, HEBP2, HELZ, HERC2, HERPUD1, HES1, HEXA, HEXIM1, HIBADH, HIBCH, HIGD2A, HILPDA, HINT1, HINT2, HK1, HLA-A, HLA-B, HLA-C, HLA-DPA1, HLA-DPB1, HLA-DRA, HLA-DRB1, HM13, HMG20B, HMGA1, HMGB1, HMGCS1, HMGN1, HMGN2, HMGN3, HMGXB3, HMGXB4, HNRNPA1, HNRNPA2B1, HNRNPA3, HNRNPAB, HNRNPF, HNRNPH1, HNRNPK, HNRNPL, HNRNPM, HNRNPR, HOOK2, HOOK3, HOPX, HOXB2, HOXB3, HPCAL1, HPF1, HPN, HPRT1, HRAS, HSBP1, HSD17B1, HSD17B4, HSF1, HSP90AA1, HSP90AB1, HSPA1B, HSPA2, HSPA4, HSPA8, HSPB1, HSPBP1, HSPD1, HSPE1, HSPH1, HTATIP2, HTT, IAH1, IARS1, IARS2, ICMT, ID1, ID2, IDH3G, IDO1, IDS, IER2, IER3IP1, IER5L, IFI27, IFI27L2, IFI35, IFI6, IFIT1, IFIT2, IFIT3, IFITM1, IFITM10, IFITM2, IFITM3, IFNGR2, IFRD1, IFT122, IFT27, IFT57, IFT88, IGF1R, IGFBP2, IGFBP4, IGFBP7, IK, IL13RA1, IL6ST, ILF2, ILF3, IMMT, IMP3, IMPA2, IMPDH1, IMPDH2, INPP4B, INSR, INTS1, INTS10, INTS11, INTS4, IQGAP2, IRAK1, IRS2, ISCA2, ISG15, ISG20, ISOC1, ITM2B, ITPR2, JMJD8, JPT1, JUN, JUNB, JUND, KANSL1, KCMF1, KCNK6, KCNN4, KCTD3, KDELR1, KDELR2, KDF1, KDM1A, KDM4B, KDM5B, KDSR, KGD4, KHDRBS1, KHK, KHSRP, KIAA0930, KIAA2013, KIF18A, KIF21A, KIF23, KIF2A, KIF3A, KIF5B, KIFAP3, KIFC1, KLF2, KLF4, KLF5, KLF6, KLHL24, KLHL35, KMT5A, KNL1, KNSTRN, KREMEN1, KRT10, KRT18, KRT19, KRT7, KRT8, KRTCAP2, KXD1, LAMB2, LAMB3, LAMP1, LAMTOR2, LAMTOR4, LAP3, LARP1, LARS1, LASP1, LCP1, LDHA, LDHB, LDLR, LEAP2, LFNG, LGALS1, LGALS2, LGALS3, LGALS4, LIMCH1, LIMS1, LIN7C, LITAF, LMF2, LMNA, LMO7, LMTK3, LNPEP, LOXL1, LRBA, LRG1, LRP10, LRP11, LRRC41, LRRC47, LSM1, LSM2, LSM4, LSM6, LSR, LTB, LTBP3, LUC7L3, LYAR, LYPD3, LYPLA1, LYPLA2, LYSMD2, LYZ, MACC1, MACROD1, MAD2L1, MAEA, MAF1, MAFF, MAGED1, MAGEF1, MAGOHB, MAL2, MALT1, MAN1A1, MAN1B1, MANF, MAP2K2, MAP2K4, MAP3K1, MAP3K13, MAP7, MAPK12, MAPK13, MAPK8IP1, MAPRE2, MAPT, MARCKS, MARCKSL1, MARK2, MARVELD3, MAST4, MAZ, MBD2, MBD4, MBNL1, MCAT, MCCC2, MCFD2, MCM3, MCM5, MCM7, MCPH1, MCRS1, MCUB, MDH1, MDH2, MDK, MDM4, ME1, MECR, MED13, MED13L, MED30, MED7, MED8, MEF2A, MESD, MEST, METAP2, METRN, METTL23, METTL2A, METTL9, MEX3D, MFSD12, MFSD2A, MGAT4A, MGP, MGST1, MGST3, MIA3, MID1IP1, MIF, MIPEP, MIS18BP1, MKI67, MKNK2, MKRN1, MLEC, MLF2, MLLT6, MLPH, MMAB, MOCS2, MORF4L2, MORN2, MPC1, MPC2, MPG, MPHOSPH10, MPHOSPH8, MPST, MRPL11, MRPL13, MRPL14, MRPL18, MRPL19, MRPL21, MRPL22, MRPL23, MRPL24, MRPL27, MRPL33, MRPL37, MRPL4, MRPL41, MRPL43, MRPL47, MRPL50, MRPL55, MRPL57, MRPS12, MRPS14, MRPS17, MRPS18A, MRPS18C, MRPS2, MRPS23, MRPS24, MRPS30, MRPS34, MRPS35, MRPS7, MRPS9, MRTO4, MS4A7, MSH3, MSI2, MSL1, MSRB2, MT-ATP6, MT-ATP8, MT-CO1, MT-CO3, MT-ND1, MT-ND2, MT-ND3, MT-ND4, MT-ND4L, MT-ND5, MT-ND6, MT1E, MT1F, MT1G, MT1X, MT2A, MTA1, MTCH1, MTCH2, MTHFD2, MTHFS, MTIF2, MTIF3, MVD, MVK, MXD4, MXRA7, MYADM, MYBL2, MYC, MYCBP, MYDGF, MYH9, MYL6B, MYL9, MYO5A, MYO6, MZT1, MZT2A, MZT2B, N4BP2L2, NAA10, NAA38, NABP2, NACA, NAE1, NAGK, NANS, NAP1L1, NAP1L4, NAPA, NAPG, NARS1, NARS2, NASP, NAT1, NAXE, NBL1, NCAPG, NCAPH2, NCOA7, NCOR1, NDFIP1, NDRG2, NDUFA1, NDUFA11, NDUFA13, NDUFA2, NDUFA3, NDUFA7, NDUFA9, NDUFAB1, NDUFAF3, NDUFAF6, NDUFAF8, NDUFB1, NDUFB10, NDUFB2, NDUFB3, NDUFB4, NDUFB5, NDUFB6, NDUFB7, NDUFC1, NDUFC2, NDUFS3, NDUFS4, NDUFS6, NDUFS8, NDUFV3, NEK6, NELFB, NELFCD, NELFE, NENF, NETO2, NF1, NFATC2IP, NFIC, NFIX, NFKBIZ, NGDN, NGRN, NHERF1, NHERF2, NHLRC3, NICOL1, NIP7, NIPSNAP1, NKG7, NKTR, NME2, NME3, NME4, NNMT, NOB1, NOC2L, NOL7, NOLC1, NONO, NOP53, NOP56, NOS1AP, NOSTRIN, NPC2, NPDC1, NPEPPS, NPTN, NQO1, NQO2, NR1H2, NR2C2AP, NR2F6, NR3C1, NRIP1, NRP1, NSA2, NSD1, NSF, NSL1, NSMCE4A, NSMF, NSRP1, NT5DC1, NTMT1, NTPCR, NUCB1, NUCKS1, NUCLEOLIN, NUDC, NUDT14, NUDT4, NUF2, NUFIP2, NUMA1, NUPR1, NUSAP1, NUTF2, NVL, OAS2, OAS3, OAT, OCIAD1, ODR4, OPN3, OPTN, ORC6, ORMDL1, ORMDL2, OSBPL8, OST4, OXCT1, OXLD1, P4HA1, P4HA2, P4HB, PA2G4, PAAF1, PABPC1, PABPC4, PACSIN2, PAFAH1B3, PAIP2, PAK1, PAM16, PARD6A, PARD6B, PARK7, PARL, PARP12, PARVB, PAWR, PBDC1, PBX1, PCBD1, PCBD2, PCBP1, PCK2, PCLAF, PCM1, PCMT1, PCMTD1, PCNA, PCYOX1, PCYT2, PDAP1, PDCD10, PDCD11, PDCD2, PDCD5, PDCD6, PDCD6IP, PDCL3, PDHA1, PDHX, PDIA3, PDIA6, PDLIM1, PDLIM2, PDXK, PDZD8, PDZK1IP1, PEBP1, PEF1, PERP, PET100, PEX2, PFDN5, PFKP, PFN1, PGAM1, PGD, PGGHG, PGGT1B, PGK1, PGLS, PGM1, PGM2L1, PGM3, PGP, PGRMC2, PHAX, PHB2, PHC2, PHF19, PHF20, PHF5A, PHGDH, PHIP, PHLDA2, PHLDA3, PHPT1, PHYH, PHYKPL, PICK1, PIGP, PIGT, PIK3C2A, PIK3R1, PIK3R3, PIM3, PIN1, PIP4P1, PIR, PITHD1, PITPNB, PJA2, PKIG, PKM, PKMYT1, PKN1, PLAT, PLAUR, PLCG2, PLCL1, PLEKHA1, PLEKHB1, PLEKHH3, PLEKHJ1, PLGRKT, PLIN3, PLK1, PLLP, PLPBP, PLPP2, PLPP5, PLSCR1, PLXNB2, PMM1, PMPCA, PMPCB, PMVK, PNKD, PNO1, PNP, PNPLA2, PNPO, PNPT1, PNRC1, POGZ, POLB, POLD2, POLD3, POLD4, POLR1C, POLR1D, POLR2C, POLR2E, POLR2F, POLR2G, POLR2H, POLR2J, POLR2J3, POLR2L, POLR3GL, POLR3H, POLR3K, POMP, POP7, PPA1, PPDPF, PPFIA1, PPIA, PPIB, PPIC, PPIG, PPIH, PPIL1, PPIL4, PPIP5K2, PPM1N, PPME1, PPP1CA, PPP1CB, PPP1CC, PPP1R11, PPP1R15A, PPP1R35, PPP1R37, PPP1R3D, PPP2CA, PPP2R1A, PPP3CA, PPP6C, PRDX1, PRDX3, PRDX4, PRDX5, PRELID1, PREPL, PREX1, PRKAR1A, PRKCI, PRKDC, PRLR, PRMT1, PRMT2, PRP4K, PRPF19, PRPF31, PRPF8, PRPS2, PRR14L, PRR5, PRR7, PRRC2C, PRSS21, PRSS23, PSAP, PSMA1, PSMA3, PSMA5, PSMA6, PSMB1, PSMB2, PSMB3, PSMB5, PSMB6, PSMC1, PSMC2, PSMC3, PSMC4, PSMC5, PSMC6, PSMD12, PSMD2, PSMD4, PSMD7, PSMD8, PSME2, PSME4, PSMF1, PSMG3, PTCD3, PTGER4, PTGES2, PTGES3, PTGR1, PTMA, PTMS, PTOV1, PTPA, PTPN1, PTPRC, PTPRK, PUF60, PUSL1, PWP1, PWWP2A, PXMP2, PYCARD, QDPR, QPRT, RAB11A, RAB11FIP1, RAB14, RAB17, RAB1A, RAB27B, RAB2A, RAB34, RAB6A, RABEP1, RABGGTB, RABL6, RAC1, RACK1, RAD21, RAD23A, RAD23B, RAD50, RAD51AP1, RAD51C, RAE1, RALA, RALB, RALBP1, RALGPS2, RALY, RAMP1, RAN, RANBP1, RANGAP1, RAP1GDS1, RAP2C, RAPGEF5, RARA, RARRES2, RASD1, RASSF8, RBBP7, RBBP8, RBFA, RBFOX2, RBM17, RBM3, RBM39, RBM4, RBM42, RBM5, RBM6, RBMX, RBP1, RBP5, RBPMS, RBX1, RCC1, RCN2, RDH11, REEP5, REEP6, REPIN1, REXO2, REXO4, RFC1, RFC2, RFC4, RFK, RGS10, RHBDD2, RHEB, RHOB, RHOBTB3, RHOD, RHOU, RIDA, RIOK3, RMDN3, RMND5B, RNASEH2C, RNASEK, RNASET2, RNF11, RNF126, RNF149, RNF169, RNF181, RNF187, RNF213, RNF7, RNH1, RNMT, RNPEP, RNPS1, ROCK1, ROMO1, RPA2, RPA3, RPF1, RPF2, RPL10, RPL11, RPL12, RPL13, RPL13A, RPL15, RPL17, RPL18, RPL18A, RPL21, RPL22, RPL22L1, RPL23, RPL23A, RPL26, RPL26L1, RPL27, RPL27A, RPL28, RPL3, RPL31, RPL32, RPL34, RPL35, RPL35A, RPL36, RPL36A, RPL36AL, RPL37, RPL38, RPL39, RPL4, RPL5, RPL6, RPL7, RPL7A, RPL7L1, RPL8, RPLP0, RPN2, RPP25, RPS10, RPS11, RPS12, RPS13, RPS14, RPS15, RPS16, RPS17, RPS18, RPS19, RPS19BP1, RPS2, RPS20, RPS21, RPS23, RPS24, RPS25, RPS26, RPS27A, RPS27L, RPS28, RPS29, RPS3, RPS3A, RPS4X, RPS5, RPS6KA1, RPS6KB2, RPS8, RPS9, RPSA, RPUSD1, RRP7A, RSBN1L, RSF1, RSL1D1, RSL24D1, RSU1, RTCB, RTN3, RTN4, RTRAF, RUFY1, RUNX1, RUSC1, RUVBL2, RWDD1, S100A10, S100A11, S100A14, S100A16, S100A6, S100A9, S100P, SAC3D1, SAE1, SAMM50, SAP18, SAPCD2, SAR1B, SARAF, SARNP, SAT1, SAT2, SCAND1, SCAPER, SCCPDH, SCGB2A1, SCGB3A1, SCIN, SCPEP1, SDCBP, SDCBP2, SDCCAG8, SDF2, SDF4, SDHA, SDHAF3, SDHB, SDSL, SEC13, SEC14L2, SEC22B, SEC31A, SEC61B, SEL1L, SELENBP1, SELENOF, SELENOH, SELENOK, SELENOM, SELENOO, SELENOP, SELENOS, SELENOT, SELENOW, SEM1, SEPHS1, SERBP1, SERF2, SERGEF, SERINC2, SERP1, SERPINA1, SERPINB1, SERPINB8, SERPINH1, SERTAD1, SET, SF3A2, SF3A3, SF3B2, SF3B3, SF3B6, SFN, SFPQ, SFT2D1, SFXN5, SGCB, SGK3, SGO1, SGTA, SH3BGRL, SH3BGRL3, SH3GLB2, SH3YL1, SHKBP1, SHMT2, SHPRH, SHROOM1, SHROOM3, SIGIRR, SIL1, SINHCAF, SIPA1, SKAP1, SKIC3, SKP1, SLBP, SLC10A3, SLC12A2, SLC1A4, SLC1A5, SLC20A1, SLC20A2, SLC25A1, SLC25A17, SLC25A22, SLC25A3, SLC25A33, SLC25A37, SLC25A5, SLC25A6, SLC35A3, SLC35F5, SLC35F6, SLC38A1, SLC38A2, SLC39A11, SLC39A6, SLC3A2, SLC40A1, SLC43A2, SLC44A4, SLC4A7, SLC50A1, SLC52A2, SLC67A1, SLC6A8, SLK, SMAD5, SMAGP, SMARCA2, SMARCA4, SMARCA5, SMARCB1, SMARCE1, SMC2, SMC3, SMCO4, SMDT1, SMG9, SMIM1, SMIM12, SMIM15, SMIM19, SMIM22, SMIM26, SMIM30, SMS, SMYD2, SNCA, SNF8, SNRNP40, SNRNP70, SNRPA, SNRPA1, SNRPB, SNRPC, SNRPD1, SNRPD3, SNRPE, SNRPN, SNTB2, SNU13, SNX2, SNX24, SNX9, SOCS3, SOD1, SON, SOS1, SOX4, SP3, SPAG7, SPARC, SPART, SPCS1, SPCS2, SPG21, SPINT1, SPINT2, SPOPL, SPRED2, SPRING1, SPSB3, SPTBN1, SPTLC1, SPTSSB, SPTY2D1, SQLE, SQSTM1, SRA1, SRD5A1, SRD5A3, SREBF1, SREBF2, SREK1, SREK1IP1, SRFBP1, SRM, SRP14, SRP19, SRPK1, SRRM2, SRSF4, SRSF5, SRSF7, SS18, SSBP2, SSBP3, SSR3, SSR4, SSU72, ST13, ST3GAL1, ST3GAL4, STARD10, STAT3, STAU2, STIP1, STK24, STK38L, STK39, STMN1, STMN3, STOM, STRAP, STX16, STX18, STX7, STX8, STXBP2, SUB1, SUCLG1, SUCO, SULT1A1, SUMO2, SUN2, SUPT16H, SUPT4H1, SUPT6H, SURF1, SURF6, SUSD3, SUZ12, SVIL, SVIP, SYBU, SYF2, SYNCRIP, SYNRG, SYTL2, TADA3, TAF10, TAF11, TAF12, TAF15, TAF2, TAF7, TAGLN2, TANC2, TANK, TAOK1, TAP1, TARS1, TARS3, TBC1D9, TBCA, TBCB, TBL1X, TBL1XR1, TBL2, TBPL1, TCEA1, TCEAL1, TCEAL3, TCEAL4, TCEAL8, TCEAL9, TCIM, TCP1, TEDC1, TELO2, TENT5A, TERF1, TERF2IP, TES, TEX30, TF, TFDP1, TFDP2, TFF3, TFG, TFPT, THAP11, THAP12, THBS1, THEM6, TIAL1, TIMCC, TIMM10, TIMM13, TIMM23, TIMM44, TIMM50, TIMM8B, TIMP1, TIMP2, TKT, TLE4, TLK2, TLN1, TM4SF1, TMA7, TMBIM4, TMC4, TMCO1, TMED10, TMED2, TMED7, TMEM101, TMEM106C, TMEM109, TMEM123, TMEM132A, TMEM134, TMEM141, TMEM144, TMEM14B, TMEM14C, TMEM167A, TMEM176A, TMEM176B, TMEM18, TMEM183A, TMEM184B, TMEM205, TMEM219, TMEM222, TMEM230, TMEM238, TMEM242, TMEM250, TMEM256, TMEM38B, TMEM41A, TMEM45B, TMEM50A, TMEM50B, TMEM59, TMEM87A, TMEM9, TMOD2, TMOD3, TMPRSS3, TMSB10, TMSB4X, TMUB1, TNFAIP3, TNFRSF18, TNFSF12, TNNT1, TNRC6A, TNRC6B, TOB1, TOB2, TOM1L1, TOMM22, TOMM40, TOMM5, TONSL, TOR1AIP2, TP53I13, TPBG, TPD52L2, TPI1, TPM1, TPM4, TPPP3, TPRG1, TPT1, TPX2, TRA2B, TRABD, TRAF7, TRAM1, TRAP1, TRAPPC1, TRAPPC4, TRAPPC5, TRAPPC6A, TRIB3, TRIM27, TRIM28, TRIM44, TRIOBP, TRIP12, TRIP6, TRIR, TRMT112, TRMU, TRNAU1AP, TRNP1, TRPM4, TRPS1, TRUB2, TSC2, TSEN34, TSFM, TSG101, TSLIG3A, TSPAN13, TSPAN15, TSPAN3, TSPAN31, TSPAN4, TSPAN6, TSPO, TSPYL2, TST, TSTD1, TTC1, TTC3, TTC36, TTC39C, TTC9, TTLL12, TUBA1A, TUBA1B, TUBA1C, TUBA4A, TUBB, TUBB4B, TUFM, TUSC2, TUT4, TXN, TXN2, TXNDC12, TXNRD1, TXNRD2, U2SURP, UACA, UAP1, UBA1, UBA2, UBAC1, UBAC2, UBALD1, UBB, UBC, UBE2B, UBE2C, UBE2D1, UBE2D2, UBE2D3, UBE2E1, UBE2F, UBE2I, UBE2J1, UBE2L3, UBE2M, UBE2N, UBE2Q2, UBE2S, UBE2T, UBE2V1, UBE2V2, UBE2W, UBL5, UBXN4, UCHL3, UCP2, UFD1, UFM1, UFSP2, UGCG, UNC5B, UNC93B1, UQCC2, UQCC3, UQCR11, UQCRB, UQCRFS1, UQCRH, UQCRQ, URI1, URM1, UROS, USF2, USP1, USP16, USP18, USP22, USP48, USP8, UTP11, UTP23, UVRAG, VAMP2, VASN, VASP, VAV3, VCP, VDAC1, VDAC2, VDAC3, VEGFA, VEGFB, VGLL4, VIM, VMP1, VPS13C, VPS28, VPS35, VPS4A, VPS4B, VPS51, VRK1, VTI1B, WASF2, WASHC3, WASL, WDR1, WDR3, WDR74, WFDC2, WLS, WTAP, WWP1, XBP1, XPNPEP1, XRCC5, XRCC6, XRN2, XTBD1, YARS1, YBX1, YBX3, YDJC, YIPF2, YIPF3, YPEL3, YRDC, YTHDC1, YTHDC2, YTHDF2, YWHAE, YWHAH, ZBTB10, ZBTB38, ZBTB41, ZC3H13, ZCCHC10, ZCCHC2, ZCRB1, ZDHHC12, ZDHHC13, ZDHHC24, ZFAND5, ZFHX3, ZFP36, ZFP36L1, ZFP91, ZFPL1, ZFTRAF1, ZFYVE16, ZFYVE21, ZG16B, ZGPAT, ZHX1, ZKSCAN1, ZMAT2, ZMYM2, ZMYND11, ZMYND19, ZMYND8, ZNF101, ZNF148, ZNF207, ZNF217, ZNF22, ZNF24, ZNF274, ZNF281, ZNF302, ZNF32, ZNF326, ZNF358, ZNF511, ZNF552, ZNF580, ZNF587, ZNF598, ZNF652, ZNF703, ZNF83, ZNRF1, ZRANB2, ZSWIM7, ZWINT, ZYX
